Paper: PMC7775524
Gene lists read by software from the paper's tables and supplementary files (Rummagene). Names were converted to human gene symbols, whatever the organism studied; row order is not kept.

Column: fphar-11-554777.nxml--No
Caption: C (F7) as the reference peak in the mean chromatogram of each respective preparation (**Table 3**)  Relative retention time and relative peak area of common peaks in the mean chromatograms of pieces, freeze-dried powders, and formula granules of Astragali Radix with peak F7 in each chromatogram as referencePiecesF1F2F3F4F5F6F7(s)F8F9F10
Genes (7): ATP5PF, F10, F2, F3, F5, F8, F9
